Paper: PMC13181952
Source: Rummagene, which extracts columns of genes from supplementary tables. Genes are given as human symbols even where the study used another organism, and not in the table's order.

Column: 40104_2026_1406_MOESM4_ESM.xlsx-all_function-Unnamed_8
Genes (59): ABR, ADGRE5, AKAP13, AKNA, ARPC2, BIN2, CCL5, CD3D, CD3E, CD8A, COTL1, CRLF3, CXCR4, CYTH1, DOCK2, DOCK8, DTNB, EVI2A, EZR, FOXO1, FYN, HOPX, IBTK, KLF13, LGALS9, LPIN2, LY6E, MATK, MBNL1, MDFIC, METRNL, MSN, MYO1F, NCR3, NKG7, PDE3B, PICALM, PLEKHA1, PRF1, PTPN1, PTPN12, PTPN22, PTPRCAP, RABGAP1L, RBPJ, REL, RIN3, SGK1, SIK3, SPN, STK26, TESC, TIFA, TOX, TXK, UBALD2, UCP2, WIPF1, ZFP36L2

Column: 40104_2026_1406_MOESM4_ESM.xlsx-all_function-Unnamed_9
Genes (75): ABLIM1, ADGRF5, AFDN, AHNAK, APP, ARHGEF9, BCAM, CALCRL, CAVIN2, CD34, CD74, CHST7, CLDN5, CLEC14A, CRACR2B, CRYBG3, CSGALNACT1, CTNND1, DAB2IP, DACH1, DCLK2, DIPK2B, DOCK9, EFNA1, EPB41L4A, ETS2, FGD4, FRYL, GARRE1, GASK1B, GCNT1, GMDS, HSPG2, IFNGR1, IQGAP1, ITGA2, KANK3, KIF13A, LEPR, LMO2, LRCH1, LRRFIP1, MGLL, MIPEP, MSN, MTUS1, MYO1E, NAAA, NEDD4L, NOS1AP, NPNT, OSBPL10, PALM2AKAP2, PDGFD, PLEC, PLEKHG1, PLS3, RALB, S100A16, S1PR1, SCARB1, SCARF1, SNRK, SOX17, SOX18, TGFBR2, TINAGL1, TMEM204, TNFSF10, TPST2, TSPAN9, VAV3, WT1, XDH, ZBTB16
